Paper: PMC3271798
Gene lists read by software from the paper's tables and supplementary files (Rummagene). Names were converted to human gene symbols, whatever the organism studied; row order is not kept.

Column: v1.xml-Table_1-Gene
Genes (7): TCF4, POU5F1, BMP4, MYC, FGF9, AR, SOX2
